Gene lists read by software from the paper's tables and supplementary files (Rummagene). Names were converted to human gene symbols, whatever the organism studied; row order is not kept.

Genes (18): APOC3, APOL1, CD36, CPA1, CREBRF, CYP2C19, G6PD, GLP1R, GP2, GPR20, GYPC, HBB, JRKL, PAX4, PCSK9, PRKCH, SLC16A11, TBC1D4
Column: v1.xml-Table_1-Unnamed_0

Paper: PMC7285892
